Gene lists read by software from the paper's tables and supplementary files (Rummagene). Names were converted to human gene symbols, whatever the organism studied; row order is not kept.

Genes (310): PIK3CG, TGFB2, F7, BCAM, SLC2A4, XDH, MAPKAPK2, APAF1, ABCC1, MMP2, ADRA1A, CCND2, SLC6A4, CHRM1, GSTM1, ADRA1D, LYZ, XRCC6, PRKCB, SELE, NKX3-1, INSR, BRCA1, PCOLCE, CASP9, CAT, IL1A, IGFBP3, NFKBIA, PRKCA, PRKCD, QPRT, CTRB1, HMOX1, NR1I3, EGFR, FGF2, MCL1, PTGS1, AR, DDIT3, HSPA5, TGFA, BIRC3, PIM1, ADIPOR1, FLT1, STAT3, ERBB3, BCL2L1, BAK1, ITGB1, MGAM, EIF2S1, OPRM1, GJA1, IL2, NPEPPS, CD40LG, ESR1, BIRC5, HSPB1, PRKCE, PECAM1, SOD1, FOXO1, TRAF7, CDKN1A, CASP3, MPO, BBC3, TTR, TNFRSF13C, PRSS1, PTPN1, PYGO1, NCF1, ALOX5, BCL2A1, ADRB1, CD80, NTRK1, AMY2A, XIAP, IGF1R, BCHE, COL1A1, KCNMA1, ADRA2C, CHEK1, KCNH2, CHRNA7, ACHE, CCNB1, PSMD3, EDN1, SIRT2, PLAT, CHUK, CYP3A4, CASP1, THRB, KLF10, ACP3, NCOA1, DIO1, DPP4, C5AR1, JUN, ADRA2A, E2F2, MMP10, CDKN2A, TP53, CASP7, AKR1B1, GABRA1, ICAM1, CDK6, IGF2, FLT4, CALM1, CDK1, DRD1, IL6, MMP3, NR1H3, PRKCG, CYP19A1, GAP43, ABCA2, MAOB, TNF, RASA1, RUNX1T1, CHRM3, MYC, SREBF1, PGR, GABRB3, PRKAG2, VCAM1, TNFRSF10A, LGSN, E2F1, THBD, ODC1, GABRA2, BAX, CA2, PPARA, PMAIP1, CRP, HIF1A, MTOR, CCNE2, NQO1, F10, ADRA1B, GCH1, ADIPOR2, ITGAL, RXRB, TOP2A, STS, CD320, PDE3A, CCND1, CHEK2, DUOX2, ACTA2, MAP2, HTR2A, GABRA5, POR, IRF1, MAPK8, SIRT1, SPARC, ADRB2, AGTR1, PKIA, STAT1, TOP1, CD28, SLC2A1, CXCL2, HGF, PAPPA, TGFB1, PPARD, EGF, HCK, ATF2, CYP1B1, CDC42, ESR2, AKR1C2, CXCL10, HK2, COL3A1, VEGFA, GSK3B, BRCA2, PRKACA, RB1, HSF1, EIF6, F3, CTNNB1, RXRA, CLDN4, NOS3, CFLAR, CTSB, IL10, BSG, PTGER3, CHRM2, CXCL11, SOD2, TNFRSF10B, CREB1, TOP6BL, DCAF5, CCNE1, AHSA1, PPIA, NCOA2, CAV1, TEP1, CCR10, CREBZF, AKT1, NR1I2, MAPK8IP2, SULT1E1, ADH1C, PPARG, RAF1, ACACA, ERBB2, JAK1, TRAF2, ELK1, MAPK3, TNFSF10, CHRM4, TIFAB, CYP1A1, FOS, BCL2, MAOA, PLAU, EPX, RUNX2, CHRNA2, MAPK1, COL2A1, BMP2, ABCC3, SERPINE1, IRS1, PTGS2, INPPL1, PTPN6, FASLG, HERC5, F2, MMP1, GSTP1, CXCL8, BCL2L11, FASN, KIF11, CCR2, RPS6, GC, CTSD, CASP8, ENPP7, CDK4, CDK7, RASSF1, LITAF, SCN5A, AAGAB, CSF2, KDR, LTB, IFNG, MMP9, CCL2, BTK, IL17B, CYP1A2, APOA2, HAS2, PARP1, NFE2L2, PRKD1, GSTM2, PTEN, SPP1, PON1, RELA, IL1B, AHR, PTGES, NOS2
Column: medi-102-e36602-s002.xlsx-Sheet1-Unnamed_1

Genes (36): IL17B, CCR10, XIAP, TOP6BL, CHRM2, DCAF5, TNFRSF13C, DRD1, AKR1C2, KCNMA1, APOA2, GABRA5, CHRNA2, HTR2A, ADRA2C, DIO1, CHEK2, GABRB3, GABRA2, COL2A1, PDE3A, CTRB1, ADRA2A, CD320, ADRA1D, TIFAB, ABCA2, GABRA1, AAGAB, CHRM1, SULT1E1, LTB, TRAF7, CHRM4, NCF1, PKIA
Column: medi-102-e36602-s005.xlsx-Sheet_1-Supplementary_Material_Table_S5_Details_about_the_intersection_of_SJC-CRC_targets

Genes (275): NFKBIA, FLT1, CRP, AHSA1, PMAIP1, PIM1, RB1, ABCC3, CDC42, FOS, PGR, CCNB1, TTR, GSTM2, PTGS1, PLAT, SELE, HAS2, NQO1, RUNX1T1, HSPB1, PRKCE, ESR1, NR1I3, BCL2L1, NPEPPS, PRKD1, NOS3, CSF2, CTSD, CCND1, CCR2, E2F1, LYZ, AHR, JAK1, RPS6, FLT4, NR1H3, ELK1, MAOA, TNFRSF10A, KIF11, SLC2A4, ACACA, PTEN, BAX, TNF, CREBZF, FOXO1, BBC3, PRKACA, CXCL2, BAK1, RELA, BRCA1, CALM1, KLF10, NFE2L2, PARP1, EIF2S1, ADH1C, GJA1, F10, INSR, BTK, TP53, CAV1, TGFB1, SLC6A4, CYP19A1, GSTP1, CXCL10, CCL2, MAPK8, PRKCG, THRB, E2F2, MMP9, TOP1, RXRA, NTRK1, GAP43, ATF2, MMP10, PTGER3, CDK1, EDN1, MAOB, AGTR1, HSF1, SOD1, PRKCA, IRS1, CFLAR, INPPL1, MAPKAPK2, PPIA, HSPA5, STS, IL6, SLC2A1, PIK3CG, BCHE, PSMD3, SPP1, C5AR1, SOD2, HK2, XDH, FASLG, RUNX2, CLDN4, EPX, AKT1, PTGES, CHRM3, SIRT2, MCL1, F2, POR, SIRT1, FASN, DPP4, GSK3B, BCAM, MMP2, CXCL8, CCNE1, SREBF1, PPARA, AR, ACP3, SCN5A, PCOLCE, PYGO1, CCND2, ENPP7, F7, HGF, F3, IL1A, CASP8, MMP3, HMOX1, PPARG, BSG, CDKN2A, NKX3-1, ACHE, ITGAL, CDK7, GC, DDIT3, EGFR, MAPK3, ADRA1B, MYC, EIF6, IL2, HERC5, BCL2, PLAU, BMP2, CASP9, RASA1, CDKN1A, CREB1, TNFSF10, CHUK, IL1B, FGF2, PRKCD, BRCA2, APAF1, IRF1, RAF1, ADRB1, TGFA, MTOR, CDK6, VEGFA, RXRB, KDR, TRAF2, CTNNB1, NOS2, CXCL11, BCL2A1, PAPPA, CD40LG, KCNH2, QPRT, EGF, IL10, PRKAG2, IGF2, ERBB2, CASP3, MMP1, ABCC1, CHEK1, ADRA1A, IGFBP3, IFNG, MGAM, CYP1A1, XRCC6, HIF1A, GCH1, CTSB, PRKCB, ACTA2, IGF1R, LITAF, ADIPOR1, DUOX2, TGFB2, SERPINE1, NCOA1, CHEK2, CAT, RASSF1, VCAM1, BIRC5, PPARD, CYP1A2, CD80, CYP1B1, NCOA2, STAT3, TOP2A, BIRC3, CASP1, ODC1, PON1, SPARC, AMY2A, ADIPOR2, LGSN, COL3A1, PTPN6, PRSS1, CA2, MPO, GSTM1, MAPK1, ESR2, CD28, ITGB1, STAT1, AKR1B1, TNFRSF10B, MAP2, ADRB2, JUN, TEP1, BCL2L11, OPRM1, PECAM1, COL1A1, CCNE2, THBD, CASP7, ERBB3, ICAM1, PTGS2, CYP3A4, HCK, ALOX5, NR1I2, CHRNA7, PTPN1, MAPK8IP2, CDK4
Column: medi-102-e36602-s005.xlsx-Sheet_1-Unnamed_2

Genes (20): TNF, JUN, IL6, CXCL8, STAT3, CASP3, MMP9, PTEN, EGFR, HIF1A, MYC, IL10, BCL2, CTNNB1, ESR1, AKT1, MAPK3, CCND1, TP53, IL1B
Column: medi-102-e36602.nxml--Gene_symbol
Caption: spatial coordinates for docking and comprehensive information about the proteins are provided in Table **2**  Details of target proteins for molecular dockingAKT1TP53EGFRSTAT3TNFIL6BCL2IL1BMYC

Genes (9): TNF, IL1B, AKT1, EGFR, MYC, TP53, IL6, BCL2, STAT3
Column: medi-102-e36602.nxml--Target
Caption: spatial coordinates for docking and comprehensive information about the proteins are provided in Table **2**  Details of target proteins for molecular dockingAKT1TP53EGFRSTAT3TNFIL6BCL2IL1BMYC

Genes (254): NR1I2, EDN1, PRKCB, CRP, XDH, ADRA1B, CASP9, ITGAL, MMP2, PTEN, NCOA2, BCL2L11, CCR2, GC, HIF1A, CSF2, PTGER3, PTGES, IL2, CASP8, MAPK1, CASP7, SIRT1, IRF1, MYC, PIM1, CAT, DDIT3, MCL1, PON1, TNFRSF10B, CD40LG, SPARC, FASN, HERC5, NFKBIA, PPARG, CHEK1, HGF, PTGS2, STAT3, BAX, DPP4, ABCC3, SERPINE1, EGF, TNF, CREB1, TGFA, MAPK8, IL1B, CCND1, ADIPOR2, CCNB1, CXCL11, LYZ, SLC2A4, MAOA, TTR, ODC1, BIRC3, BIRC5, SOD2, ADRB1, RASSF1, APAF1, STAT1, PPARD, MMP10, HMOX1, CFLAR, RELA, IL1A, CXCL10, NFE2L2, MMP1, PRKCE, PRKCD, RAF1, CDKN1A, CYP1B1, PPIA, VCAM1, TP53, F2, AR, HSF1, CASP1, FGF2, GSTP1, CCL2, POR, PLAU, CDK4, MMP9, F3, PMAIP1, OPRM1, MAPK8IP2, CDK7, ICAM1, AGTR1, SLC6A4, ADRA1A, RB1, MAP2, IGF1R, PLAT, BTK, CDK6, PAPPA, HK2, CTNNB1, FOS, AKT1, PRKACA, E2F2, RXRB, TGFB1, GJA1, STS, XRCC6, PRKAG2, IGFBP3, INPPL1, IRS1, THRB, PRKCG, C5AR1, IL6, BBC3, MGAM, RASA1, ACTA2, TNFRSF10A, F7, MAPKAPK2, AHSA1, PTGS1, CCNE1, CYP1A2, BAK1, RPS6, TGFB2, ESR1, CD80, MAPK3, ERBB2, PRKD1, MMP3, NKX3-1, TRAF2, JUN, CDC42, MTOR, GSK3B, ESR2, HSPA5, CYP19A1, CYP1A1, BCL2, CASP3, FLT1, CTSB, AHR, SREBF1, PPARA, ITGB1, THBD, IL10, ACHE, GAP43, PTPN1, F10, CHUK, INSR, RXRA, KDR, CYP3A4, EIF6, CAV1, CXCL2, NOS2, SLC2A1, ELK1, MPO, ADIPOR1, KLF10, PYGO1, EIF2S1, PECAM1, NCOA1, BRCA1, NQO1, HCK, GSTM1, CCNE2, NR1H3, FLT4, FOXO1, SOD1, BCHE, ACACA, BRCA2, KIF11, PRKCA, COL1A1, BCL2A1, CTSD, PCOLCE, NTRK1, PTPN6, COL3A1, FASLG, PARP1, CDKN2A, NR1I3, TOP1, HSPB1, BCL2L1, CD28, PIK3CG, ADH1C, E2F1, SPP1, COL18A1, CDK1, TNFSF10, TOP2A, ERBB3, ALOX5, SCN5A, SIRT2, KCNH2, JAK1, CALM1, ADRB2, RUNX2, MAOB, CCND2, IFNG, AMY2A, BMP2, EGFR, ATF2, IGF2, CXCL8, CHEK2, PGR, BSG, GSTM2, NOS3, AKR1B1, SELE
Column: medi-102-e36602-s006.xlsx-string_interactions_short_0_7_t-Unnamed_4

Paper: PMC10727650
